Paper: PMC12250324
Gene lists read by software from the paper's tables and supplementary files (Rummagene). Names were converted to human gene symbols, whatever the organism studied; row order is not kept.

Column: ijms-26-06072.nxml-Table_3-Gene
Genes (12): ACY3 C19orf73 CABIN1 DIO3 DSCAM FXYD7 ONECUT1 PROK2 RAP1GAP2 SHC2 SHH ZNF525

Column: ijms-26-06072.nxml-Table_4-Gene
Genes (13): BARX2 CD72 CHFR EFCAB6 MSX2 NAPRT PTGIS RHBDL1 STAT5A TIMP2 TMEM200C UGDH ZKSCAN5

Column: ijms-26-06072.nxml-Table_6-Gene
Genes (23): ASCL2 EGR3 EPAS1 FOXA3 HOXA5 HOXB3 HOXC4 IKZF4 KDM2A MSX2 MYBL2 NR4A1 SALL4 SOX13 SP6 TBX1 TBX20 TBX3 THAP11 TOE1 ZKSCAN5 ZNF331 ZNF93
